Source: Rummagene, which extracts columns of genes from supplementary tables. Genes are given as human symbols even where the study used another organism, and not in the table's order.

Genes (40): CP TPI1 SOD2 ANXA2 SOD1 GSTO1 AHSG CALM1 CA2 HSPB1 CTSD NUCLEOLIN PHB1 VIM ANXA3 HNRNPK STMN1 KLKB1 HSPA1A NME1 ANXA1 MAP2K4 KRT31 ENO1 CTSG KRT18 PEBP1 KRT1 KIT H2AX LGALS1 HNRNPC KRT5 SYN1 POSTN ATP1A1 NPM1 SFN PPIA ARHGDIA
Column: APJCP-19-845.nxml--Gene_Name
Caption: in the two constructed of NPC Networks are tabulated in the Tables 2 and **3**  The List of Hub-Bottlenecks Ranked Based on Highest Value of Degree. The cut off for degree was above 58 and for BC was 0.02 Common proteins are known as hub-bottleneck proteins. Considering 10% of highest values for degree and betweenness includes ten nodes for each that six of which are commonTP53PRDM10AKT1ALBHSP90AA1EGFR

Genes (6): ALB PRDM10 EGFR TP53 AKT1 HSP90AA1
Column: APJCP-19-845.nxml--Name

Paper: PMC5980865
